Paper: PMC13812181
Source: Rummagene, which extracts columns of genes from supplementary tables. Genes are given as human symbols even where the study used another organism, and not in the table's order.

Column: v1.xml-Table_2-405_nm
Genes (5): CCR6, CD27, CD28, IL3RA, NCAM1
